Gene lists read by software from the paper's tables and supplementary files (Rummagene). Names were converted to human gene symbols, whatever the organism studied; row order is not kept.

Genes (6): GH2 CASP8 GH1 CASP10 CASP9 CASP7
Column: Supplementary_file_1.docx-0-Hospital

Paper: PMC12620362
